Paper: PMC7652828
Source: Rummagene, which extracts columns of genes from supplementary tables. Genes are given as human symbols even where the study used another organism, and not in the table's order.

Column: 41419_2020_3158_MOESM6_ESM.docx-0-Gene
Caption: were randomly divided into four groups. Antibodies and reagents were listed in Supplementary Table **1**  Supplementary figure legends and table
Genes (6): NLRP3, HIF1A, IL1B, ATG5, CD44, CASP1
